Paper: PMC10600106
Source: Rummagene, which extracts columns of genes from supplementary tables. Genes are given as human symbols even where the study used another organism, and not in the table's order.

Column: 41420_2023_1691_MOESM1_ESM.docx-0-Mitochondrial_related_genes
Caption: [12]. The mRNA level of TFAM was significantly increased with ZNF281 knockdown (Supplementary Fig. **1A, B**)  Supplementary figures and legends
Genes (108): NDUFA6 SDHAF1 NDUFAF3 NDUFA13 SCO2 COX6B1 NDUFS5 NDUFA8 TIMM10 ATP5MG COX7A2L ATPAF2 TOMM5 MRPL22 MRPL27 ATP5MJ MRPL17 UQCRH MRPL51 COX6A1 MRPL52 COX7B MRPS12 ATP5MC2 COX5B NDUFS3 TIMM8A UQCC2 SURF1 ATP5F1B MRPL28 TIMM17B ATP5F1E UQCRB MRPL47 SIRT3 NDUFA1 ATP5MF COX4I2 BCS1L TIMM9 TIMM29 TOMM7 COXFA4 NDUFAF4 MRPS11 UQCC3 ATP5ME MRPL53 TOMM22 ATP5F1D MRPL14 CYC1 UQCRHL MRPS15 NDUFA11 NDUFA12 MRPL21 COX16 SCO1 COX7C NDUFS4 TIMM44 COX5A ATP5MK NDUFV1 TIMMDC1 COX6C MRPS24 COX8A NDUFAF1 COX4I1 MRPL12 NDUFA2 NDUFS6 NDUFAB1 MRPL38 NDUFA7 TOMM34 COX14 TOMM6 SDHB MRPL23 TOMM40 UQCRFS1 NDUFAF8 NDUFS7 SDHAF2 UQCR10 TIMM13 NDUFS8 SDHA COX7A1 UQCRC1 NDUFAF2 TIMM23 MRPS26 TIMM22 UQCR11 ATP5PD COX17 NDUFV2 COX6B2 TOMM20L COX7A2 TIMM50 UQCRQ NDUFV3

Column: 41420_2023_1691_MOESM1_ESM.docx-1-Mitochondrial_related_genes
Caption: [12]. The mRNA level of TFAM was significantly increased with ZNF281 knockdown (Supplementary Fig. **1A, B**)  Supplementary figures and legends
Genes (101): COX8A NDUFS6 TIMM10 COX7B COX16 NDUFA8 SDHAF2 NDUFA1 UQCRQ TIMM50 MRPS12 UQCRH MRPS26 ATP5MK COX5B UQCR11 UQCRB SCO2 NDUFS7 TIMM13 ATP5MG TIMM9 MRPL38 ATPAF2 MRPL47 COX5A NDUFV3 CYC1 MRPL17 MRPL52 UQCRFS1 COX7A2L TIMM17B TOMM6 TOMM22 TOMM34 NDUFAF2 TIMM29 NDUFAF3 MRPL51 NDUFS8 MRPL28 TIMM44 BCS1L COX4I1 MRPS11 ATP5MC2 COX7A2 UQCR10 COX14 TOMM7 NDUFAF8 TOMM20L COX6C TOMM40 NDUFAF4 NDUFAB1 SURF1 NDUFA2 TOMM5 UQCC3 NDUFA12 ATP5PD NDUFA6 COX17 NDUFA13 UQCRHL MRPL53 MRPL21 SDHAF1 MRPL22 ATP5F1D MRPL14 COX6A1 NDUFA7 ATP5MJ ATP5MF TIMM22 MRPS15 NDUFV1 ATP5ME COX7C MRPL12 NDUFA11 TIMM8A MRPL27 COX6B1 NDUFS4 COX6B2 SDHB NDUFS5 NDUFS3 ATP5F1E UQCRC1 UQCC2 SDHA MRPS24 SIRT3 ATP5F1B MRPL23 COXFA4

Column: 41420_2023_1691_MOESM1_ESM.docx-2-Mitochondrial_related_genes
Caption: [12]. The mRNA level of TFAM was significantly increased with ZNF281 knockdown (Supplementary Fig. **1A, B**)  Supplementary figures and legends
Genes (102): MRPL27 SIRT3 COX7C SDHB NDUFA13 UQCRFS1 MRPS15 NDUFA12 NDUFS3 NDUFAF2 MRPL14 SDHAF2 TIMM50 MRPL52 COX7A2 ATPAF2 MRPL23 ATP5ME TOMM6 NDUFA1 SURF1 TIMM29 COX4I1 COX7B BCS1L UQCRHL TIMM13 COX7A1 MRPL22 TOMM34 NDUFA7 ATP5MC2 COX5A NDUFA6 NDUFAB1 TOMM5 UQCC2 SDHAF1 TIMM22 UQCRH MRPL28 COX8A MRPS12 TIMM8A MRPS11 NDUFS7 COX14 NDUFS4 ATP5PD NDUFS5 COXFA4 TIMMDC1 SCO2 MRPL47 NDUFAF4 COX6B1 COX5B UQCRQ COX6C NDUFA11 UQCR10 ATP5MJ ATP5F1D ATP5MG TOMM40 COX4I2 NDUFS6 ATP5MK ATP5F1B TIMM44 NDUFV1 MRPL51 UQCRC1 COX6A1 NDUFS8 COX17 NDUFAF8 ATP5MF NDUFV3 TOMM7 MRPL12 NDUFA2 UQCRB MRPL38 MRPS26 MRPL17 TIMM10 COX6B2 UQCC3 TIMM17B TOMM22 TOMM20L NDUFAF3 MRPS24 MRPL21 CYC1 ATP5F1E COX16 TIMM9 UQCR11 NDUFA8 MRPL53

Column: 41420_2023_Article_1691.nxml--Gene
Caption: (Takara, Dalian, China). The RT-qPCR primers for the genes detected were shown in Table **3**  Primers used for RT-qPCR reactionZNF28118 STFAMPGC-1αNRF1TFB1MTFB2MMRPL12NDUFS3SDHBBCS1LCOX6B1ATPAF2MT-CO2
Genes (12): COX6B1 ATPAF2 NDUFS3 MT-CO2 NRF1 SDHB MRPL12 TFAM BCS1L ZNF281 TFB1M TFB2M
